Paper: PMC4355047
Source: Rummagene, which extracts columns of genes from supplementary tables. Genes are given as human symbols even where the study used another organism, and not in the table's order.

Column: v1.xml-Table_1-Gene; v1.xml-Table_2-Gene
Genes (7): EFCAB13 HDAC4 HOXB13 COPS9 ZNF652 HOXB3 ACACA
